Gene lists read by software from the paper's tables and supplementary files (Rummagene). Names were converted to human gene symbols, whatever the organism studied; row order is not kept.

Genes (23): BCL2 CASP3 PRKCA CASP9 EGFR PTGS1 RELA NCOA2 CASP8 IL6 GABRA1 BIRC5 NFKBIA MYC VEGFA RB1 ICAM1 PRSS1 ERBB2 RAF1 FOS CCND1 PLAU
Column: medi-105-e48286-s001.pdf-0-Node_Name

Paper: PMC13593073
